Paper: PMC11364624
Gene lists read by software from the paper's tables and supplementary files (Rummagene). Names were converted to human gene symbols, whatever the organism studied; row order is not kept.

Column: 41467_2024_51980_MOESM1_ESM.pdf-0-Common
Genes (11): CHRM1 CHRM2 CHRM4 EGFR ERBB2 FYN PIM1 SLC47A1 SLC47A2 SLC6A2 TOP2A

Column: 41467_2024_51980_MOESM1_ESM.pdf-1-Unnamed_0
Genes (12): ADAM8 BTK CSNK1A1 CSNK1D DOT1L HTR2C KCNH2 MC4R MPG OPRM1 PLEC TNF

Column: 41467_2024_51980_MOESM1_ESM.pdf-2-Common
Genes (11): BACE1 CASP1 GRM2 IKBKB MCL1 MLNR S1PR2 SRD5A1 SRD5A2 TXN TXN2
